Paper: PMC7411467
Source: Rummagene, which extracts columns of genes from supplementary tables. Genes are given as human symbols even where the study used another organism, and not in the table's order.

Column: ECAM2020-5818107.nxml--Common_proteins
Caption: AHI component proteins and ACE2 coexpression proteins, 26 common proteins were obtained (shown in **Table 1**)  Common targets of AHI component proteins shared with ACE2 coexpression proteinsAOC1BCL2L1∗CASP1∗CASP3∗CASP8∗CTSDDNAH8ICAM2IL17A∗IL18IL5ITGAVKCNA3MPOMTMR11NOX4ODC1PLAURPLGRKTRSAD2SERPINC1STAT3∗TIMP2TXNTXNIPVIP
Genes (26): PLAUR DNAH8 PLGRKT IL18 BCL2L1 TXNIP ICAM2 ODC1 CASP1 MPO MTMR11 NOX4 TXN RSAD2 AOC1 KCNA3 SERPINC1 VIP CASP3 CASP8 TIMP2 IL5 IL17A CTSD STAT3 ITGAV
